Paper: PMC4288159
Gene lists read by software from the paper's tables and supplementary files (Rummagene). Names were converted to human gene symbols, whatever the organism studied; row order is not kept.

Column: supp_gku1258_nar-03094-a-2014-File011.xlsx-Sheet1-Supplemental_Dataset_S1_Endogenous_SMG6_target_transcripts_and_cleavage_sites
Caption: SUPPLEMENTARY DATA
Genes (225): TOMM5, DCUN1D5, PMM2, FIS1, POMZP3, RPL26L1, BRAT1, TMBIM1, RABGEF1, AP3S2, SERF2, NUDT5, CSNK1E, ZNF581, PRC1, C9orf85, RPLP0, PITHD1, BAG1, S100A4, FXN, CSTB, ATG4B, STX10, POLL, TATDN2, ZNF346, MIEF1, PHLDA3, C6orf136, DHRS7B, PLA2G15, PSMD9, KIF20A, SLC50A1, MPPE1, ACSF3, AK1, QDPR, PGS1, AP5M1, CHEK1, IER2, UBL4A, HDGF, HEMK2, COX7A2, DGUOK, PHB2, EBPL, CD58, ABCD4, SMUG1, NUP85, MICA, DPCD, ALKBH4, DPM1, CHPT1, CYREN, JTB, PPP1R15A, CUTC, IQCB1, PPIE, CCNB1IP1, LPIN1, RNPS1, SUPT16H, ITGAE, MRPS34, CMC2, CCNI, C4BPB, ZDHHC4, LTO1, SLX1B, HILPDA, GDA, GTPBP1, CASP2, CNIH1, HNRNPD, DCTN5, MTARC1, CTDSP1, MBOAT7, ZNF500, IGHMBP2, SMIM7, CREBZF, TFPT, ENY2, POLB, THG1L, HSPA8, CIRBP, FOXO3, NUDT16L1, OSGIN1, SLC66A1, MAD2L2, ENTR1, CYB561, FUOM, PSMG3, R3HCC1, BEGAIN, NOP16, GSTT2B, TANGO2, ARMC6, FDX2, TXNRD2, UTP4, SURF1, MTX1, CES2, TBL2, RAE1, GSDME, TCTN3, NMNAT1, IFRD1, LETMD1, TSSC4, NFKBIB, LGALS1, MRPL30, APRT, TMX2, IMP4, RBMX2, HPS3, PYCR1, PXDN, SORBS2, TMEM177, FBXW5, ANKRD39, TMEM237, MKRN2, AP1M2, IPPK, DNAJB6, SLCO4A1, TMEM203, TTF2, SAT2, EED, TMEM222, DHX15, TBKBP1, IL18, HNRNPA2B1, METTL14, UBXN1, TPM2, GPX1, JUN, MLST8, RRP7A, ZNF212, CFAP20, STUB1, MDH1, TMEM79, YDJC, ITFG2, DCAF7, TM4SF1, DIABLO, SLC25A44, GADD45A, RNF126, COX8A, UCP2, PPP1R15B, C1orf52, ACP1, CARD19, CFL2, CENPM, NOL3, DCPS, FAM24B, RSRC2, PSME3IP1, GABARAPL1, MECP2, UQCC6, ZNF875, RIT1, CIAO2B, TEDC2, FYRD1, PRR14, MRGBP, RASSF1, CAMTA1, UQCRH, ENDOG, AIMP2, TSC22D1, TSC22D3, POLR2H, EMC9, DDIT3, IQCJ-SCHIP1, IP6K2, MLH3, RRP8, PIGF, CCDC12, RPAIN, MPDU1, RANGRF, MRM2, ERP29, RAET1G, AP3M2, CD151, NUBP2, RPA2, UPF3B
